Paper: PMC13730233
Source: Rummagene, which extracts columns of genes from supplementary tables. Genes are given as human symbols even where the study used another organism, and not in the table's order.

Column: mmc1.docx-2-Gene
Genes (74): TP53 HADHB TK1 ASL DNMT3B NME6 CHKB HGD FBXW7 ENOSF1 GYS1 LPIN3 GCLM CHKA SRR RRM1 DUT TIGAR PSPH ASNS GAPDH PFKFB4 GBA1 NT5E AK1 SMOX BHMT2 ACOT7 AOC2 RB1 UGCG SAT1 NANP CERK SPHK2 XDH SPRY2 ENTPD6 NF1 PGAM1 ADCY7 ODC1 OXCT1 PKM RIMKLA AMD1 DGKG PEBP1 CKMT1B AOC3 TYMS PFKFB2 OGDH ACOX2 PYGM PLPP3 PYCR3 LCAT CHDH PAQR3 PCCA GLS UGDH ACACB DDC PFKFB3 ELOVL6 UAP1 DGKH MAT2A GLUL PMM2 PTGES RRM2
